Paper: PMC5366069
Gene lists read by software from the paper's tables and supplementary files (Rummagene). Names were converted to human gene symbols, whatever the organism studied; row order is not kept.

Column: jmedgenet-2016-104215.nxml--GENE
Caption: including two cases associated with putative novel disease genes that are still undergoing validation (**table 2**)  Summary details of patients with a positive genetic diagnosisCDC45IL11RANovel‡MSX2FBN1HUWE1ZIC1TWIST1KRASNovel¶AHDC1EFNB1STAT3NTRK2
Genes (12): AHDC1, CDC45, EFNB1, FBN1, HUWE1, IL11RA, KRAS, MSX2, NTRK2, STAT3, TWIST1, ZIC1
